Paper: PMC9867697
Gene lists read by software from the paper's tables and supplementary files (Rummagene). Names were converted to human gene symbols, whatever the organism studied; row order is not kept.

Column: 41598_2023_Article_28536.nxml--Gene_name
Caption: **1**  126 DEGs from GSE47460CDH3IL13RA2IGFL2COMPCOL17A1CTNND2HS6ST2DIO2ADAMTS14SCG5FAM167ATMEM229ACRTAC1C11orf9TUBB3FRMD5TDO2COL3A1CTHRC1SPRR1AGPR87SERTM1CHRDL2FIGFMMP7MMP1P4HA3DAOCPNE4ITLN2SLC5A9MATN3MMP11AGERGJB2DPP6SCRG1CCKRGS9BPBTNL9CA4GRIA1SFRP2CILPARCGREM1CSRNP1UGT1A6PNOCKIAA0125POU2AF1KRT15FCRL5MZB1GRM8TNFRSF17PCSK1RTKN2MEOX1VIPR1OGDHLPLA2G2AHS6ST3KRT5IGLL1SLNJSRP1KRT17ADAMTS16DSC3SIX4KRT13SLC6A4GLB1L3SPP1NELL1B3GNT3KRT6CCXCL13TNS4CYP24A1LGALS7HTR3CIL1RL1HMGCS2SIX1FOSBFCRLAMMP10VSIG1ANKRD1LCN2CSF3FCN3GJB5CCL7TTRLGSNESM1CT45A1C4orf7SOX2FAM71AVTCN1RHOVCLCA2MUC4KLK12BPIFB1CXCL6ATP12ACCNOGSTA5MUC5BC10orf81SRD5A2MUC16SERPINB3SERPINB4PIPTSPAN19TMEM190ZBBXMSMBRPS4Y1RPS4Y2
Genes (125): SIX4 SLC5A9 CCNO SLN ATP12A MUC4 KLK12 CDH3 TMEM190 MMP7 GRM8 SERPINB4 SLC6A4 GJB2 BTNL9 RGS9BP IL13RA2 KRT6C CYP24A1 AGER FCRL5 SOX2 JSRP1 MUC16 PLA2G2A P4HA3 CCK CILP TMEM229A CT45A1 ZBBX MSMB MYRF BPIFB1 TDO2 FRMD5 IGLL1 MZB1 CA4 GJB5 UGT1A6 MMP1 MATN3 TSPAN19 FAM167A ANKRD1 VSIG1 HS6ST2 MUC5B KRT13 RTKN2 TTR SCRG1 COL17A1 CXCL13 RPS4Y2 PCSK1 SCG5 TNFRSF17 KRT5 FDCSP FOSB ARC HS6ST3 SERPINB3 OGDHL IL33R CRTAC1 MEOX1 ITLN2 ADAMTS14 LCN2 CXCL6 CPNE4 GPR87 DPP6 RHOV GLB1L3 CSRNP1 TUBB3 GREM1 POU2AF1 CLCA2 NELL1 GSTA5 VIPR1 CTHRC1 DSC3 SIX1 SERTM1 FCRLA KRT17 HMGCS2 VTCN1 VEGFD ESM1 CCL7 ADAMTS16 CTNND2 CHRDL2 GRIA1 SFRP2 MMP10 SPRR1A FCN3 PLEKHS1 DIO2 PNOC DAO LGSN SRD5A2 SPP1 MMP11 KRT15 COMP RPS4Y1 B3GNT3 TNS4 LGALS7 PIP IGFL2 GARIN4 HTR3C CSF3 COL3A1
